Paper: PMC9942341
Source: Rummagene, which extracts columns of genes from supplementary tables. Genes are given as human symbols even where the study used another organism, and not in the table's order.

Column: 10020_2023_Article_615.nxml--Gene_name
Caption: expression for methyltransferase differentiation using a 2−ΔΔCt method. The primers are listed in Table **1**  Primer sequenceRBM15METTL3IGF2BP1IGF2BP2GAPDHCLDN4
Genes (6): IGF2BP2, GAPDH, IGF2BP1, RBM15, METTL3, CLDN4
